Paper: PMC10688958
Source: Rummagene, which extracts columns of genes from supplementary tables. Genes are given as human symbols even where the study used another organism, and not in the table's order.

Column: pone.0293128.s009.xlsx-S3_Figure-Unnamed_0
Caption: Data used for analyses.Data in experiments and analyses are provided for in this Excel file.(XLSX)  Click here for additional data file
Genes (159): PSMC5, MDC1, UBE2D1, ORC1, PSMD6, PSMD4, CDC23, PSMA1, RBBP8, CDKN1B, UBC, PSMA3, CCNA2, PKMYT1, TP53, MCM3, PSMD5, PSMB5, CCNA1, ORC3, ANAPC16, WRN, PSME4, YWHAG, MCM10, HUS1, CDC16, ANAPC4, MAD2L1, UBB, CCNB1, PSMB9, DBF4, PSMD7, KAT5, TOP3A, CCNE1, PSMD11, ANAPC1, YWHAB, ORC2, RPS27A, YWHAH, RFC3, CDC26, PSMB7, CHEK2, YWHAZ, ORC4, TP53BP1, PSMA4, PSMC3, RAD9B, CDK2, UBE2E1, BUB1B, BRCA1, SEM1, RFC5, GTSE1, ATM, CDC7, PSMD2, PSMB4, UIMC1, MRE11, ATR, RNF8, MAD1L1, DNA2, YWHAE, RPA1, RMI1, PSMC1, CHEK1, PSMD13, PSME3, PSMB1, MCM6, ZNF385A, CDC20, NBN, MCM4, PSMA2, CDC25C, PSMD8, BRCC3, RFC4, BLM, RPA3, CCNB2, CDC27, MCM2, UBE2V2, WEE1, PSMC2, PSME1, MCM7, PSMD1, RAD50, PSMB10, ANAPC10, MCM5, HERC2, RFC2, RAD9A, SFN, ANAPC5, ANAPC7, CDK1, PSMD12, MDM4, MCM8, UBE2N, ANAPC11, PSMC6, NSD2, UBA52, CDC6, COPA, PSMB11, UBE2C, RPA2, RNF168, EXO1, PSMB6, PSMD3, BARD1, PSME2, SUMO1, CDKN1A, MDM2, CDC25A, PIAS4, ATRIP, PSMB8, PSMA6, YWHAQ, PCBP4, TOPBP1, PSMF1, CDC45, RAD1, PSMC4, BRIP1, PSMD10, PSMD14, CLSPN, ORC6, PSMA7, PSMD9, PSMA5, CCNE2, ORC5, BUB3, PSMA8, PSMB2, RAD17, PSMB3

Column: pone.0293128.s009.xlsx-S4_Figure-Unnamed_0
Caption: Data used for analyses.Data in experiments and analyses are provided for in this Excel file.(XLSX)  Click here for additional data file
Genes (127): PDPK1, CASP3, PIK3C2A, CHEK1, YWHAZ, IL1R2, BMPR1A, PRKCB, MAPK9, MAP2K2, RNMT, ANTXR1, PIK3CG, PIK3C3, GABRG1, BMPR1B, TGFBR3, PTK2, CAPN10, INSR, CAPN9, CHUK, NOS3, MMAB, MAPK10, CSNK2B, MTOR, ATR, IGF2R, CSNK2A2, KDR, MET, PIK3R1, CAPN12, MDM2, IGF1R, PIK3C2G, YWHAG, ITGAV, PDGFRA, TGFBR1, HRAS, YWHAQ, GABRA3, CAPN1, NFKB1, FGFR2, TP53BP1, MAPK8, CAPN8, ATM, GABRB2, RPS6KA6, IKBKG, YWHAH, GABRD, PRKCH, PIK3R4, EGFR, GABRA2, NTRK2, IL13, CHEK2, MAPK12, PIK3R5, CAPN11, IL5RA, BCL2, RPS6KA3, NGFR, CAPN13, ERBB2, PIK3C2B, NTRK3, ACVR1, RELA, PIK3CD, PRKCA, MAPK14, NTRK1, SLTM, PDGFRB, TGFBR2, CASP12, CAPN7, FLT1, NFKB2, PPP2CB, CASP10, GABRE, BAX, PRKCE, AKT1, GABRQ, MAPK13, PRKCG, ITGA4, IL1A, IKBKB, ERBB4, CASP9, RPS6KA2, ITGA11, PRKCZ, CAPN6, GABRA4, FLT4, ERBB3, FGFR4, FGFR1, IL2RA, MAP2K1, ACVR1B, IL1R1, ITGB1, GABRB1, AKT3, JUN, CTNNB1, PPP2CA, PIK3CA, CAPN3, CAPN2, KRAS, CAPN5, YWHAE, GSK3A

Column: pone.0293128.s009.xlsx-S5_Figure-Unnamed_0
Caption: Data used for analyses.Data in experiments and analyses are provided for in this Excel file.(XLSX)  Click here for additional data file
Genes (33): ETS2, PLAU, CDH1, MMP1, CTSB, MMP2, ETS1, MMP19, MMP16, GSC, MMP3, JUN, MMP8, TNF, SNAI2, BSG, TCF3, MMP9, MMP10, NFKB1, CTNNB1, CTSD, TIMP2, ITGB7, MMP17, TIMP3, MMP12, PIK3CA, ERLEC1, CD24, F11R, MMP15, TIMP4

Column: pone.0293128.s009.xlsx-S6_Figure-Unnamed_0
Caption: Data used for analyses.Data in experiments and analyses are provided for in this Excel file.(XLSX)  Click here for additional data file
Genes (42): UBC, MYC, CHEK2, NFKBIB, CCNE1, SMC1A, FANCD2, CHEK1, CCNA2, GADD45A, CDKN1A, UBB, BLM, CCND3, MDC1, RAD9B, MMAB, UBA52, CCND1, CCND2, MDM2, CDC25A, ATRIP, ATR, CDK2, NFKB2, RAD9A, CLSPN, PCNA, CDK4, BRCA1, ARTN, ANTXR1, USP1, FANCL, RELB, REL, RELA, RPS27A, ATM, NFKB1, TP53BP1

Column: pone.0293128.s009.xlsx-S7_Figure-Unnamed_0
Caption: Data used for analyses.Data in experiments and analyses are provided for in this Excel file.(XLSX)  Click here for additional data file
Genes (35): BRCA1, TP53BP1, POLR2E, MSH2, POLR2A, BRCA2, MRE11, POLR2J, RAD51, POLR2L, MSH6, ATF1, H2AX, XPC, NTHL1, POLR2D, POLR2K, ATM, ANTXR1, FANCD2, POLR2H, POLR2G, BRIP1, MRPL36, MSH3, POLR2J3, ARTN, POLR2C, RAD50, POLR2F, PCNA, MDC1, MMAB, CHEK2, POLG2
